Paper: PMC2654156
Gene lists read by software from the paper's tables and supplementary files (Rummagene). Names were converted to human gene symbols, whatever the organism studied; row order is not kept.

Column: pone.0004936.s003.xls-p_0_01-Gene_Symbol
Caption: gene symbol, functional classification and p-value of all genes are given in supplementary data, (**Table S2**)  Differentially Expressed Genes in IAD (p<0.01) with fold change, p-values and RefSeq Summary.(0.21 MB XLS)  Click here for additional data file
Genes (372): AARS1, ABHD2, ABR, ACSBG1, ACTR1A, ADAM10, ADAMTS20, ADCK2, ADD1, ADGRL3, ADH1A, AHNAK2, AKAP9, AKR1C1, AKT2, ALDH7A1, ALDOB, ALOX5, ALPL, AP1B1, AP2M1, APC, APOE, ARG1, ARHGEF4, ARID1A, ARNT2, ASB1, ASB8, ASF1A, ATP1A1, ATP2B4, ATP6V0A1, ATP6V0E2, ATP7A, AVIL, AZGP1, B4GALT5, BAG5, BAIAP2, BID, BRD2, BSCL2, BTBD8, BTD, BTG1, BTG3, C1orf21, C5AR2, CABP1, CADM3, CAMK2B, CAMK2G, CANT1, CAP2, CAPN10, CDC14A, CDC37L1, CDC42BPA, CDK10, CDK13, CDK5R2, CDS1, CELA3B, CELSR2, CERS6, CHD8, CHRM3, CHRNB3, CHRNG, CLPTM1, COPA, COPE, COX11, CPSF6, CPT1A, CPT1B, CRADD, CREB3, CSNK1A1, CSRNP3, CUTA, CX3CL1, CXCL8, CYC1, CYP46A1, DCBLD2, DCTD, DDIT3, DDR2, DGKZ, DHRS4, DHTKD1, DLG5, DNASE1L1, DNM1, DOP1A, DUSP3, DUT, DYNC1H1, DYNC1LI1, ECPAS, EFR3B, EIF3C, EIF4G3, ELAVL4, ELF2, ENC1, ENTREP1, EP300, EPHA4, EPHB6, EPM2AIP1, ETV5, EZH1, F13B, FADS2, FAIM2, FAM13A, FAM193A, FARP1, FAXDC2, FBLN1, FERMT1, FLRT2, FSD1, GABBR2, GABRA1, GABRA2, GAL, GAP43, GCFC2, GDAP2, GFPT1, GLG1, GNAI2, GOSR1, GPD2, GPI, GPR3, GRAMD1B, GRK2, GSE1, GSTM5, HAMP, HAP1, HBE1, HNRNPD, HOMER1, HSPB7, HSPBAP1, HSPBP1, HTN1, HTR2A, HUS1, IL1R1, INA, ITGBL1, ITPKC, KATNB1, KCNC1, KCNK1, KCNN2, KEAP1, KHDRBS3, KIF1A, KLF12, KLHDC3, KMT5B, KRAS, KRT86, LAMP2, LEMD3, LIPT1, LMO4, LONP1, LRRC41, LRRN3, LSM1, MADD, MAGEC1, MAP1A, MAPK3, MAPK8IP3, MAPKAPK2, MAPRE3, MBD4, MDH2, MGRN1, MICAL2, MICU1, MLPH, MMP16, MNS1, MON1B, MPHOSPH8, MPRIP, MRPS12, MYG1, NEUROD2, NFAT5, NLK, NNMT, NPEPPS, NQO1, NR1D2, NRAS, NRGN, NRIP3, NRXN1, NRXN2, NXT2, OGDH, OPCML, OS9, OSBPL1A, OSBPL2, PAM, PAPSS1, PARM1, PCDH1, PCDH7, PCGF2, PCK2, PDE3B, PDP1, PECAM1, PGBD5, PGLS, PGM3, PHC2, PHYHIP, PIK3R1, PKM, PLD2, PLD3, PLOD1, PLPP3, PLSCR1, POMT1, PPFIBP1, PPM1F, PPME1, PPP1R11, PPP1R16B, PPP1R9A, PPP2R5B, PPP2R5E, PRDM2, PRKACA, PRKAR1B, PRKCZ, PRKX, PRPF18, PRPF8, PRPSAP1, PRSS3, PSMD1, PSRC1, PTCRA, PTGES, PTOV1, PTPRD, PUM1, PWP1, RAB14, RAB1B, RAB3GAP1, RAD23A, RAPGEF5, RASGRP1, RBFOX1, RCN2, RGS4, RIPOR2, RNASET2, RNF123, RNF34, RNH1, RPRD1A, RUSC1, RXYLT1, RYBP, SAFB, SART3, SCAMP1, SCAMP2, SCAMP5, SCD, SCN1B, SEC24C, SERINC3, SERPINB13, SGCG, SH3BGR, SIN3B, SIPA1L1, SIRT6, SLC19A1, SLC1A2, SLC1A7, SLC25A11, SLC25A6, SLC38A1, SLC8A2, SLIT2, SMARCA4, SMARCD1, SNCB, SNRK, SNX24, SNX5, SOCS2, SORBS2, SORL1, SPAG9, SPATA6L, SPOP, SPOUT1, SPRY1, STEAP3, STK11, STMN2, STUM, STX10, SUPT4H1, SV2A, SYNE1, SYNGR1, SYT11, TBC1D5, TECPR2, THOC2, THOC5, THY1, TLE5, TMED3, TMED9, TMEM151B, TMEM97, TMF1, TNPO1, TNPO2, TPI1, TPK1, TRAF3IP2, TRIM44, TRIO, TRIOBP, TSPAN5, TTC3, TUBA1B, TWIST1, UBASH3A, UBE2O, UBN1, ULBP1, URGCP, USP10, USP11, USP4, VPS13A, WASHC4, WDTC1, WIPF2, WTAP, YWHAB, ZER1, ZNF148, ZNF292, ZNF322, ZNF638

Column: pone.0004936.s006.xls-Affy_annotation-Gene_Symbol
Caption: of these genes encode putative mRNA binding sites for proteins which regulate translation (see **Table S5**)  Regulatory elements present in the 3′UTR of genes important for nervous system function and development. The 3′UTR of each gene with changed expression in IAD was analyzed for four potential consensus sequence sites regulating translation; the cytoplasmic polyadenylation element (CPE), the FMRP binding G-quartet, the AU-rich element which binds to the mRNA binding protein HuD, and a putative pumilio binding site. At least one of these putative regulatory sequence(s) is encoded in the 3′UTR of 24 out of 49 total genes and 3 and 10 of these contain more than one regulatory sequence. Twenty-five mRNAs do not contain any of the consensus sequences although two of these genes, GAP-43 and neurogranin, important for neuroplasticity, are known to encode other regulatory elements. Reported genome content of the regulatory sequences is included at the bottom of the relevant column.(0.31 MB XLS)  Click here for additional data file
Genes (50): AKAP9, AP2M1, APC, APOE, ARNT2, CABP1, CAMK2B, CDK5R2, CEP128, CHRM3, CHRNB3, CX3CL1, DNM1, ELAVL4, ENC1, EPHA4, EPHB6, GABBR2, GABRA1, GABRA2, GAP43, GRIA2, HOMER1, HTR2A, KCNN2, KIF1A, LMO4, MAPK8IP3, NEUROD2, NRGN, NRXN1, NRXN2, OPCML, PIK3R1, PLPPR4, PRKACA, PRKAR1B, PRKCZ, PTPRD, PUM1, RAB14, RNF6, SLC1A2, SLIT2, SNCB, SV2A, SYNGR1, SYT11, THY1, TRIO

Column: pone.0004936.s006.xls-MMSE_C_v_MCI_upregulated_P0_01-GENE_ID; pone.0004936.s006.xls-MMSE_C_v_MCI_upregulated_P0_01-GENE_ID_1
Genes (47): AKAP9, AP2M1, APC, APOE, ARNT2, CABP1, CAMK2B, CDK5R2, CHRM3, CHRNB3, DNM1, ELAVL4, ENC1, EPHA4, EPHB6, GABBR2, GABRA1, GABRA2, GAP43, HOMER1, HTR2A, KCNN2, KIF1A, LMO4, MAPK8IP3, NEUROD2, NRGN, NRXN1, NRXN2, OPCML, PIK3R1, PLPPR4, PRKACA, PRKAR1B, PRKCZ, PTPRD, PUM1, RAB14, SCN1B, SLC1A2, SLIT2, SNCB, SV2A, SYNGR1, SYT11, THY1, TRIO

Column: pone.0004936.s004.xls-Nerv_sys_funct_dev-Name
Caption: “Nervous system function and development” (−log4 significance) (Table 2, and for the complete list **Table S3**)  Ingenuity Functional Analysis. Genes comprising the two most significant categories, Cell-to-Cell Signaling and Interactions and Nervous System Function and Development.(0.04 MB XLS)  Click here for additional data file
Genes (49): AP2M1, APC, APOE, ARNT2, BAIAP2, CAMK2G, CD200, CDK5R2, CHRM3, DNM1, ELAVL4, ENC1, EPHA4, GABBR2, GABRA1, GAP43, GRIA2, HOMER1, HTR2A, KCNC1, KIF1A, KRAS, LMO4, MAPK3, MAPK8IP3, MPRIP, NEUROD2, NRGN, NRXN1, NRXN2, NTRK3, OPCML, PKM, PLPPR4, PRKACA, PRKAR1B, PRKCZ, PTPRD, RUSC1, SCN1B, SIPA1L1, SLC1A2, SLIT2, SNCB, STMN2, SV2A, SYNGR1, THY1, TRIO

Column: pone.0004936.s004.xls-cell-cell_signalling-Â_2000-2008_Ingenuity_Systems_Inc_All_rights_reserved
Genes (24): AP2M1, APOE, CAMK2G, CD200, CHRM3, CX3CL1, GABBR2, GABRA1, GPI, GRIA2, HOMER1, HTR2A, KRAS, NRGN, NRXN1, NRXN2, OPCML, PRKACA, SCN1B, SIPA1L1, SLC1A2, SLIT2, SV2A, THY1
